Paper: PMC9307320 (part 18 of 25)
Source: Rummagene, which extracts columns of genes from supplementary tables. Genes are given as human symbols even where the study used another organism, and not in the table's order.

Column: si_table_5_ddac043.xlsx-macrophage-inf-gene
Caption: AMD (n = 9) and control (n = 10) donors across each cell population (**Supplementary Material, Table S5**)  Click here for additional data file
Genes (1374): AAK1, ABCA1, ABHD5, ABL2, ABRACL, ACAP2, ACOD1, ACSL1, ACSL4, ACTB, ACTG1, ACTN4, ACTR2, ACTR3, ADA2, ADAM10, ADAM17, ADGRE2, ADGRE5, ADM, AFF4, AGFG1, AHNAK, AHR, AHSA1, AIF1, AKAP13, AKIRIN2, ALAS1, ALDH2, AMD1, ANAPC16, ANKRD11, ANKRD12, ANP32A, ANP32B, ANPEP, ANXA1, ANXA11, ANXA2, ANXA5, AP1S2, AP2S1, APBB1IP, APLP2, APOBEC3A, APOC1, APOE, APRT, AQP9, AREG, ARF1, ARF4, ARF6, ARFGAP3, ARGLU1, ARHGDIA, ARHGDIB, ARHGEF2, ARID4B, ARL4A, ARL5B, ARL6IP1, ARL6IP5, ARL8B, ARLN, ARPC1B, ARPC2, ARPC3, ARPC4, ARPC5, ARRB2, ARRDC3, ASAH1, ASPH, ATF3, ATF4, ATG3, ATOX1, ATP13A3, ATP1A1, ATP1B3, ATP2A2, ATP2B1, ATP5F1B, ATP5F1C, ATP5F1D, ATP5F1E, ATP5MC2, ATP5MC3, ATP5ME, ATP5MF, ATP5MG, ATP5MJ, ATP5MK, ATP5PB, ATP5PD, ATP5PF, ATP5PO, ATP6AP1, ATP6AP2, ATP6V0B, ATP6V0D1, ATP6V0E1, ATP6V1B2, ATP6V1F, ATP6V1G1, ATRX, AZIN1, B2M, B3GNT5, B4GALT1, B4GALT5, BACH1, BAG1, BAG3, BASP1, BAX, BAZ1A, BCAP31, BCAS2, BCL10, BCL2A1, BCL3, BCLAF1, BHLHE40, BID, BIRC3, BLOC1S1, BLOC1S6, BLVRB, BNIP2, BNIP3L, BOD1L1, BRD2, BRI3, BRK1, BSG, BST2, BTF3, BTG1, BTG2, BTG3, BZW1, C11orf58, C11orf96, C19orf53, C1QA, C1QB, C1QC, C1orf162, C3AR1, C5AR1, C6orf62, C9orf72, CACYBP, CALM1, CALM2, CALM3, CALR, CANX, CAP1, CAPN2, CAPNS1, CAPZA1, CAPZA2, CAPZB, CARD16, CASP1, CASP4, CAST, CBX3, CCDC71L, CCDC88A, CCL20, CCL3, CCL3L1, CCL4, CCL4L2, CCNI, CCNL1, CCR1, CCRL2, CCT4, CCT5, CD14, CD163, CD164, CD300E, CD302, CD36, CD37, CD44, CD46, CD48, CD52, CD53, CD55, CD58, CD63, CD74, CD81, CD83, CD9, CD93, CD99, CDC37, CDC42, CDC42EP3, CDC42SE1, CDKN1A, CDKN1C, CDV3, CEBPB, CEBPD, CELF2, CFD, CFL1, CFLAR, CFP, CGAS, CHCHD10, CHCHD2, CHD1, CHD2, CHD4, CHMP1B, CHMP2A, CHMP4B, CHORDC1, CIB1, CIRBP, CITED2, CKS2, CLEC12A, CLEC2B, CLEC4E, CLEC7A, CLIC1, CLIC4, CLIP1, CLK1, CLTA, CLTC, CLU, CMTM6, CNBP, CNIH4, CNPY3, COMMD6, COPE, COPS9, CORO1A, COTL1, COX17, COX4I1, COX5A, COX5B, COX6A1, COX6B1, COX6C, COX7A2, COX7B, COX7C, COX8A, COXFA4, COXFA4L3, CPD, CPEB4, CPVL, CREBRF, CREG1, CREM, CRIP1, CSDE1, CSF1R, CSF3R, CSGALNACT2, CSNK1A1, CSNK2B, CSRNP1, CST3, CSTA, CSTB, CTNNA1, CTNNB1, CTSA, CTSB, CTSC, CTSD, CTSH, CTSL, CTSS, CTSZ, CUX1, CXCL16, CXCL2, CXCL3, CXCL8, CXCR4, CYBA, CYBB, CYCS, CYLD, CYP1B1, CYRIA, CYRIB, CYTH1, CYTIP, DAD1, DAZAP2, DBI, DDIT3, DDIT4, DDT, DDX17, DDX18, DDX21, DDX24, DDX3X, DDX3Y, DDX5, DDX6, DDX60L, DEDD2, DEK, DENND5A, DIAPH1, DICER1, DMXL2, DNAAF1, DNAJA1, DNAJA4, DNAJB1, DNAJB4, DNAJB6, DNAJC3, DNAJC7, DNAJC8, DNTTIP2, DOCK2, DOK2, DPYD, DPYSL2, DRAM1, DRAP1, DSE, DUSP1, DUSP2, DUSP6, DYNC1H1, DYNLL1, EDF1, EEF1A1, EEF1B2, EEF1D, EEF2, EFHD2, EGR1, EHBP1L1, EHD1, EIF1, EIF1AX, EIF1B, EIF2S2, EIF2S3, EIF3A, EIF3E, EIF3F, EIF3G, EIF3H, EIF3J, EIF3K, EIF3L, EIF3M, EIF4A2, EIF4A3, EIF4B, EIF4E, EIF4G2, EIF5, EIF5A, ELF1, ELL2, ELOB, ELOC, EMILIN2, EMP3, ENO1, ENY2, EPB41L3, ERBIN, EREG, ERN1, ERP29, ETF1, ETS2, ETV3, EVI2A, EVI2B, EWSR1, EZR, FABP4, FABP5, FAM107B, FAM120A, FAM133B, FAU, FBP1, FCER1G, FCGR2A, FCGR3A, FCGRT, FCN1, FERMT3, FFAR2, FGD4, FGL2, FGR, FKBP1A, FKBP2, FKBP4, FKBP5, FLNA, FLOT1, FMNL1, FNBP1, FNDC3B, FNIP1, FNIP2, FOS, FOSB, FOSL2, FOXO3, FPR1, FTH1, FTL, FUS, FXR1, FXYD5, FYB1, G0S2, GABARAPL1, GADD45A, GADD45B, GAPDH, GBP1, GBP2, GCA, GCH1, GDI2, GHITM, GK, GLA, GLIPR1, GLIPR2, GLRX, GLS, GLUL, GMFG, GNAI2, GNAI3, GNAS, GNB1, GNB2, GNG5, GNS, GOLGA4, GPBP1, GPCPD1, GPR132, GPR183, GPR84, GPSM3, GPX4, GRAMD1A, GRB2, GRINA, GRN, GSTK1, GSTO1, GSTP1, GTF3A, GUK1, H1-10, H2AC19, H2AC25, H2AJ, H2AZ1, H2AZ2, H3-3A, H3-3B, HADHA, HAPSTR1, HBEGF, HBP1, HCK, HCLS1, HCST, HEBP2, HERPUD1, HES1, HES4, HIF1A, HIGD2A, HINT1, HIVEP1, HLA-A, HLA-B, HLA-C, HLA-DMA, HLA-DPA1, HLA-DPB1, HLA-DQA1, HLA-DQB1, HLA-DRA, HLA-DRB1, HLA-DRB5, HLA-E, HLA-F, HM13, HMGB1, HMGB2, HMGCS1, HMGN2, HMOX1, HNMT, HNRNPA1, HNRNPA2B1, HNRNPA3, HNRNPAB, HNRNPC, HNRNPD, HNRNPDL, HNRNPF, HNRNPH1, HNRNPH3, HNRNPK, HNRNPM, HNRNPU, HP1BP3, HSBP1, HSP90AA1, HSP90AB1, HSP90B1, HSPA1A, HSPA1B, HSPA5, HSPA6, HSPA8, HSPB1, HSPD1, HSPE1, HSPH1, ICAM1, ID2, IDI1, IER2, IER3, IER5, IER5L, IFI16, IFI30, IFITM2, IFITM3, IFNGR1, IFNGR2, IFRD1, IGF2R, IGSF6, IL10RA, IL1A, IL1B, IL1R2, IL1RN, IL6R, IL6ST, INSIG1, INTS6, IQGAP1, IQGAP2, IRAK3, IRF1, IRF2BP2, IRF8, IRS2, ISG15, ISG20, ITGA5, ITGAX, ITGB1, ITGB2, ITM2B, IVNS1ABP, JAK1, JAML, JARID2, JMJD1C, JOSD1, JPT1, JTB, JUN, JUNB, JUND, KCNE1, KCTD12, KCTD20, KDM6B, KHDRBS1, KIF5B, KLF10, KLF2, KLF3, KLF4, KLF6, KMO, KMT2C, KMT2E, KPNA4, KTN1, KYNU, LACTB, LAIR1, LAMP1, LAMP2, LAMTOR4, LAMTOR5, LAP3, LAPTM4A, LAPTM5, LCP1, LCP2, LDHA, LDLR, LFNG, LGALS1, LGALS3, LGALS9, LILRA1, LILRA5, LILRB1, LILRB2, LILRB3, LILRB4, LIMD2, LIMS1, LIPA, LITAF, LMNA, LPCAT1, LRP1, LRPAP1, LRRC25, LRRFIP1, LSP1, LST1, LTA4H, LYN, LYST, LYZ, M6PR, MACF1, MACROH2A1, MAFB, MAFF, MAFG, MAP1LC3B, MAP2K1, MAP2K3, MAP3K2, MAP3K20, MAP3K8, MAP4K4, MAPK6, MAPRE1, MARCKS, MARCKSL1, MARCO, MAT2A, MBD2, MBNL1, MCEMP1, MCL1, MCTP1, METRNL, METTL9, MFSD1, MFSD2A, MGAT1, MGP, MICOS10, MID1IP1, MIDN, MIF, MKNK2, MMP19, MNDA, MOB1A, MORF4L1, MORF4L2, MPEG1, MPP1, MRPL18, MRPL33, MRPS6, MS4A4A, MS4A6A, MS4A7, MSN, MSR1, MT-ATP6, MT-ATP8, MT-CO1, MT-CO2, MT-CO3, MT-CYB, MT-ND1, MT-ND2, MT-ND3, MT-ND4, MT-ND4L, MT-ND5, MT-ND6, MT2A, MTCH1, MTDH, MTF1, MTPN, MTSS1, MXD1, MYADM, MYDGF, MYH9, MYL12A, MYL12B, MYL6, MYLIP, MYO1F, MYO1G, MYO9B, N4BP2L2, NABP1, NACA, NAMPT, NAP1L1, NBN, NBPF19, NCF1, NCF2, NCKAP1L, NCOA4, NDRG1, NDUFA1, NDUFA11, NDUFA13, NDUFA2, NDUFA3, NDUFB1, NDUFB11, NDUFB2, NDUFB3, NDUFB4, NDUFB9, NDUFS5, NDUFS6, NEDD8, NEU1, NFAT5, NFE2L2, NFIL3, NFKB1, NFKB2, NFKBIA, NFKBID, NFKBIZ, NINJ1, NIPBL, NKG7, NLRP3, NOP10, NOP53, NPC2, NPM1, NR3C1, NR4A1, NR4A2, NR4A3, NRIP1, NSA2, NUCB1, NUCKS1, NUCLEOLIN, NUDC, NUFIP2, NUMB, NUP214, OAZ1, OAZ2, OGFRL1, OLR1, OS9, OSBPL8, OSM, OST4, OSTF1, OTUD1, OXSR1, P2RX4, P4HA1, P4HB, PABPC1, PABPC4, PAG1, PAIP2, PAK2, PAPOLA, PAPSS2, PARK7, PARP14, PARVG, PCBP1, PCBP2, PCF11, PDCD6IP, PDE4B, PDE4DIP, PDIA3, PDIA6, PDK4, PECAM1, PELI1, PET100, PFDN5, PFKFB3, PFN1, PGAM1, PGD, PGK1, PGLS, PHACTR1, PHF20L1, PHLDA1, PHLDA2, PICALM, PIK3AP1, PILRA, PIM3, PKM, PLAC8, PLAUR, PLBD1, PLCG2, PLEK, PLEKHB2, PLIN2, PLK3, PLP2, PLSCR1, PLXNC1, PMAIP1, PNISR, PNP, PNPLA8, PNRC1, PNRC2, POLR1D, POLR1F, POLR2L, POMP, POU2F2, PPDPF, PPIA, PPIB, PPIF, PPP1CA, PPP1CB, PPP1R10, PPP1R12A, PPP1R15A, PPP1R15B, PPP4R2, PPT1, PRDX1, PRDX5, PRDX6, PRELID1, PRKAR1A, PRNP, PRP4K, PRPF38B, PRPF40A, PRR13, PRRC2C, PSAP, PSEN1, PSMA4, PSMA7, PSMB1, PSMB3, PSMB4, PSMD8, PSME1, PSME2, PTBP3, PTEN, PTGER2, PTGES3, PTGS2, PTMA, PTP4A1, PTP4A2, PTPN1, PTPN12, PTPN6, PTPRC, PTPRE, PTX3, PURB, PYCARD, QKI, RAB10, RAB1A, RAB20, RAB21, RAB2A, RAB31, RAB5C, RAB7A, RAB8B, RAC1, RAC2, RACK1, RAN, RAP1A, RAP1B, RAPGEF2, RASGEF1B, RBBP6, RBM25, RBM3, RBM39, RBM47, RBM8A, RBMS1, RBPJ, RBX1, REEP5, REL, RELT, RETN, RGCC, RGS2, RHEB, RHOA, RHOB, RHOG, RHOQ, RILPL2, RIOK3, RIPK2, RIPOR2, RIT1, RNASE1, RNASE2, RNASET2, RNF13, RNF130, RNF144B, RNF149, RNF19B, RNF213, RNH1, ROCK1, ROMO1, RPL10, RPL10A, RPL11, RPL12, RPL13, RPL13A, RPL14, RPL15, RPL17, RPL18, RPL18A, RPL19, RPL21, RPL22, RPL22L1, RPL23, RPL23A, RPL24, RPL26, RPL27, RPL27A, RPL28, RPL29, RPL3, RPL30, RPL31, RPL32, RPL34, RPL35, RPL35A, RPL36, RPL36A, RPL36AL, RPL37, RPL37A, RPL38, RPL39, RPL4, RPL41, RPL5, RPL6, RPL7, RPL7A, RPL8, RPL9, RPLP0, RPLP1, RPLP2, RPN1, RPS10, RPS11, RPS12, RPS13, RPS14, RPS15, RPS15A, RPS16, RPS17, RPS18, RPS19, RPS2, RPS20, RPS21, RPS23, RPS24, RPS25, RPS26, RPS27, RPS27A, RPS27L, RPS28, RPS29, RPS3, RPS3A, RPS4X, RPS5, RPS6, RPS7, RPS8, RPS9, RPSA, RRBP1, RSRC2, RSRP1, RTN3, RTN4, RXRA, RYBP, S100A10, S100A11, S100A12, S100A4, S100A6, S100A8, S100A9, SAMHD1, SAMSN1, SAP18, SARAF, SAT1, SCAF11, SCARB2, SCPEP1, SDC4, SDCBP, SEC11A, SEC14L1, SEC22B, SEC61B, SEC61G, SEC62, SELENOH, SELENOK, SELENOS, SELENOT, SELENOW, SELL, SEM1, SEPTIN7, SERBP1, SERF2, SERINC1, SERP1, SERPINA1, SERPINB1, SERPINB2, SERPINB8, SERPINB9, SERTAD1, SESTD1, SET, SETX, SF3B1, SF3B5, SFMBT2, SFPQ, SGK1, SH3BGRL, SH3BGRL3, SH3BP5, SH3GLB1, SKAP2, SKIL, SKP1, SLA, SLAMF7, SLC11A1, SLC15A3, SLC16A3, SLC20A1, SLC25A3, SLC25A37, SLC25A5, SLC25A6, SLC2A3, SLC2A6, SLC38A2, SLC3A2, SLC43A2, SLC5A3, SLC7A5, SLC7A7, SLTM, SMAP2, SMARCA5, SMCHD1, SMG1, SMS, SNAP23, SNN, SNRPB, SNRPD2, SNRPG, SNU13, SNX10, SNX18, SNX3, SNX6, SNX9, SOCS3, SOD1, SOD2, SON, SOX4, SP100, SPAG9, SPARCL1, SPCS2, SPCS3, SPI1, SQSTM1, SRGN, SRI, SRP14, SRRM1, SRRM2, SRSF11, SRSF2, SRSF3, SRSF5, SRSF7, SRSF9, SSR2, SSR3, SSR4, ST13, STAG2, STARD4, STAT3, STIP1, STK10, STK17B, STK4, STX11, STX4, STXBP2, SUB1, SUMO2, SYAP1, SYF2, TACC1, TAF1D, TAF7, TAGLN2, TALDO1, TANK, TAOK3, TAPBP, TAX1BP1, TBCA, TBXAS1, TCF25, TCF7L2, TCIRG1, TCP1, TENT5A, TES, TET2, TFRC, TGFB1, TGIF1, TGOLN2, THAP2, THBD, THBS1, THEMIS2, TIMP1, TIMP2, TIMP3, TIPARP, TKT, TLE4, TLN1, TLNRD1, TLR2, TM4SF1, TM9SF3, TMA7, TMBIM4, TMBIM6, TMED5, TMEM123, TMEM165, TMEM167A, TMEM176B, TMEM258, TMEM50A, TMEM59, TMOD3, TMPO, TMSB10, TMSB4X, TNF, TNFAIP2, TNFAIP3, TNFAIP6, TNFAIP8, TNFRSF1B, TNFSF13B, TNFSF14, TNIP1, TNIP3, TOB1, TOMM20, TOMM7, TOP1, TPI1, TPM3, TPM4, TPP1, TPT1, TRA2A, TRA2B, TRAF1, TRAPPC1, TREM1, TRIB1, TRIM38, TRIR, TRMT112, TSC22D1, TSC22D3, TSPAN14, TSPO, TUBA1A, TUBA1B, TUBA1C, TUBB4B, TUT7, TXN, TXNIP, TYMP, TYROBP, UBA52, UBALD2, UBB, UBC, UBE2B, UBE2D1, UBE2D3, UBE2J1, UBE2R2, UBE2S, UBL5, UBXN1, UBXN4, UCP2, UFM1, UPP1, UQCR10, UQCR11, UQCRB, UQCRH, UQCRQ, USP15, USP3, USP8, UTRN, UXT, VAMP5, VAMP8, VAPA, VASP, VCAN, VDAC1, VEGFA, VIM, VMP1, VPS13C, VPS29, VSIG4, VSIR, VWF, WAC, WARS1, WAS, WASF2, WDR1, WDR26, WDR83OS, WIPF1, WNK1, WSB1, WTAP, XBP1, XIAP, XRCC5, YBX1, YBX3, YME1L1, YPEL5, YTHDC1, YTHDF3, YWHAB, YWHAE, YWHAG, YWHAH, YWHAZ, YY1, ZBTB43, ZBTB7A, ZC3H12A, ZC3H15, ZC3HAV1, ZDHHC20, ZEB2, ZFAND2A, ZFAND5, ZFC3H1, ZFP36, ZFP36L1, ZFP36L2, ZFX, ZFYVE16, ZNF106, ZNF207, ZNF267, ZNF706, ZNHIT1, ZYX

Column: si_table_5_ddac043.xlsx-macrophage-inf-ensembl_id
Caption: AMD (n = 9) and control (n = 10) donors across each cell population (**Supplementary Material, Table S5**)  Click here for additional data file
Genes (1360): AAK1, ABCA1, ABHD5, ABL2, ABRACL, ACAP2, ACOD1, ACSL1, ACSL4, ACTB, ACTG1, ACTN4, ACTR2, ACTR3, ADA2, ADAM10, ADAM17, ADGRE2, ADGRE5, ADM, AFF4, AGFG1, AHNAK, AHR, AHSA1, AIF1, AKAP13, AKIRIN2, ALAS1, ALDH2, AMD1, ANAPC16, ANKRD11, ANKRD12, ANP32A, ANP32B, ANPEP, ANXA1, ANXA11, ANXA2, ANXA5, AP1S2, AP2S1, APBB1IP, APLP2, APOBEC3A, APOC1, APOE, APRT, AQP9, AREG, ARF1, ARF4, ARF6, ARFGAP3, ARGLU1, ARHGDIA, ARHGDIB, ARHGEF2, ARID4B, ARL4A, ARL5B, ARL6IP1, ARL6IP5, ARL8B, ARLN, ARPC1B, ARPC2, ARPC3, ARPC4, ARPC5, ARRB2, ARRDC3, ASAH1, ASPH, ATF3, ATF4, ATG3, ATOX1, ATP13A3, ATP1A1, ATP1B3, ATP2A2, ATP2B1, ATP5F1B, ATP5F1C, ATP5F1D, ATP5F1E, ATP5MC2, ATP5MC3, ATP5ME, ATP5MF, ATP5MG, ATP5MJ, ATP5MK, ATP5PB, ATP5PD, ATP5PF, ATP5PO, ATP6AP1, ATP6AP2, ATP6V0B, ATP6V0D1, ATP6V0E1, ATP6V1B2, ATP6V1F, ATP6V1G1, ATRX, AZIN1, B2M, B3GNT5, B4GALT1, B4GALT5, BACH1, BAG1, BAG3, BASP1, BAX, BAZ1A, BCAP31, BCAS2, BCL10, BCL2A1, BCL3, BCLAF1, BHLHE40, BID, BIRC3, BLOC1S1, BLOC1S6, BLVRB, BNIP2, BNIP3L, BOD1L1, BRD2, BRI3, BRK1, BSG, BST2, BTF3, BTG1, BTG2, BTG3, BZW1, C11orf58, C11orf96, C19orf53, C1QA, C1QB, C1QC, C1orf162, C3AR1, C5AR1, C6orf62, C9orf72, CACYBP, CALM1, CALM2, CALM3, CALR, CANX, CAP1, CAPN2, CAPNS1, CAPZA1, CAPZA2, CAPZB, CARD16, CASP1, CASP4, CAST, CBX3, CCDC71L, CCDC88A, CCL20, CCL3, CCL3L3, CCL4, CCL4L2, CCNI, CCNL1, CCR1, CCRL2, CCT4, CCT5, CD14, CD163, CD164, CD300E, CD302, CD36, CD37, CD44, CD46, CD48, CD52, CD53, CD55, CD58, CD63, CD74, CD81, CD83, CD9, CD93, CD99, CDC37, CDC42, CDC42EP3, CDC42SE1, CDKN1A, CDKN1C, CDV3, CEBPB, CEBPD, CELF2, CFD, CFL1, CFLAR, CFP, CGAS, CHCHD10, CHCHD2, CHD1, CHD2, CHD4, CHMP1B, CHMP2A, CHMP4B, CHORDC1, CIB1, CIRBP, CITED2, CKS2, CLEC12A, CLEC2B, CLEC4E, CLEC7A, CLIC1, CLIC4, CLIP1, CLK1, CLTA, CLTC, CLU, CMTM6, CNBP, CNIH4, CNPY3, COMMD6, COPE, COPS9, CORO1A, COTL1, COX17, COX4I1, COX5A, COX5B, COX6A1, COX6B1, COX6C, COX7A2, COX7B, COX7C, COX8A, COXFA4, COXFA4L3, CPD, CPEB4, CPVL, CREBRF, CREG1, CREM, CRIP1, CSDE1, CSF1R, CSF3R, CSGALNACT2, CSNK1A1, CSNK2B, CSRNP1, CST3, CSTA, CSTB, CTNNA1, CTNNB1, CTSA, CTSB, CTSC, CTSD, CTSH, CTSL, CTSS, CTSZ, CUX1, CXCL16, CXCL2, CXCL3, CXCL8, CXCR4, CYBA, CYBB, CYCS, CYLD, CYP1B1, CYRIA, CYRIB, CYTH1, CYTIP, DAD1, DAZAP2, DBI, DDIT3, DDIT4, DDT, DDX17, DDX18, DDX21, DDX24, DDX3X, DDX3Y, DDX5, DDX6, DDX60L, DEDD2, DEK, DENND5A, DIAPH1, DICER1, DMXL2, DNAAF1, DNAJA1, DNAJA4, DNAJB1, DNAJB4, DNAJB6, DNAJC3, DNAJC7, DNAJC8, DNTTIP2, DOCK2, DOK2, DPYD, DPYSL2, DRAM1, DRAP1, DSE, DUSP1, DUSP2, DUSP6, DYNC1H1, DYNLL1, EDF1, EEF1A1, EEF1B2, EEF1D, EEF2, EFHD2, EGR1, EHBP1L1, EHD1, EIF1, EIF1AX, EIF1B, EIF2S2, EIF2S3, EIF3A, EIF3E, EIF3F, EIF3G, EIF3H, EIF3J, EIF3K, EIF3L, EIF3M, EIF4A2, EIF4A3, EIF4B, EIF4E, EIF4G2, EIF5, EIF5A, ELF1, ELL2, ELOB, ELOC, EMILIN2, EMP3, ENO1, ENY2, EPB41L3, ERBIN, EREG, ERN1, ERP29, ETF1, ETS2, ETV3, EVI2A, EVI2B, EWSR1, EZR, FABP4, FABP5, FAM107B, FAM120A, FAM133B, FAU, FBP1, FCER1G, FCGR2A, FCGR3A, FCGRT, FCN1, FERMT3, FFAR2, FGD4, FGL2, FGR, FKBP1A, FKBP2, FKBP4, FKBP5, FLNA, FLOT1, FMNL1, FNBP1, FNDC3B, FNIP1, FNIP2, FOS, FOSB, FOSL2, FOXO3, FPR1, FTH1, FTL, FUS, FXR1, FXYD5, FYB1, G0S2, GABARAPL1, GADD45A, GADD45B, GAPDH, GBP1, GBP2, GCA, GCH1, GDI2, GHITM, GK, GLA, GLIPR1, GLIPR2, GLRX, GLS, GLUL, GMFG, GNAI2, GNAI3, GNAS, GNB1, GNB2, GNG5, GNS, GOLGA4, GPBP1, GPCPD1, GPR132, GPR183, GPR84, GPSM3, GPX4, GRAMD1A, GRB2, GRINA, GRN, GSTK1, GSTO1, GSTP1, GTF3A, GUK1, H1-10, H2AC25, H2AJ, H2AZ1, H2AZ2, H3-3A, H3-3B, HADHA, HAPSTR1, HBEGF, HBP1, HCK, HCLS1, HCST, HEBP2, HERPUD1, HES1, HES4, HIF1A, HIGD2A, HINT1, HIVEP1, HLA-A, HLA-B, HLA-C, HLA-DMA, HLA-DPA1, HLA-DPB1, HLA-DQA1, HLA-DQB1, HLA-DRA, HLA-DRB1, HLA-DRB5, HLA-E, HLA-F, HM13, HMGB1, HMGB2, HMGCS1, HMGN2, HMOX1, HNMT, HNRNPA1, HNRNPA2B1, HNRNPA3, HNRNPAB, HNRNPC, HNRNPD, HNRNPDL, HNRNPF, HNRNPH1, HNRNPH3, HNRNPK, HNRNPM, HNRNPU, HP1BP3, HSBP1, HSP90AA1, HSP90AB1, HSP90B1, HSPA1A, HSPA1B, HSPA5, HSPA6, HSPA8, HSPB1, HSPD1, HSPE1, HSPH1, ICAM1, ID2, IDI1, IER2, IER3, IER5, IER5L, IFI16, IFI30, IFITM2, IFITM3, IFNGR1, IFNGR2, IFRD1, IGF2R, IGSF6, IL10RA, IL1A, IL1B, IL1R2, IL1RN, IL6R, IL6ST, INSIG1, INTS6, IQGAP1, IQGAP2, IRAK3, IRF1, IRF2BP2, IRF8, IRS2, ISG15, ISG20, ITGA5, ITGAX, ITGB1, ITGB2, ITM2B, IVNS1ABP, JAK1, JAML, JARID2, JMJD1C, JOSD1, JPT1, JTB, JUN, JUNB, JUND, KCNE1, KCTD12, KCTD20, KDM6B, KHDRBS1, KIF5B, KLF10, KLF2, KLF3, KLF4, KLF6, KMO, KMT2C, KMT2E, KPNA4, KTN1, KYNU, LACTB, LAIR1, LAMP1, LAMP2, LAMTOR4, LAMTOR5, LAP3, LAPTM4A, LAPTM5, LCP1, LCP2, LDHA, LDLR, LFNG, LGALS1, LGALS3, LGALS9, LILRA1, LILRA5, LILRB1, LILRB2, LILRB3, LILRB4, LIMD2, LIMS1, LIPA, LITAF, LMNA, LPCAT1, LRP1, LRPAP1, LRRC25, LRRFIP1, LSP1, LST1, LTA4H, LYN, LYST, LYZ, M6PR, MACF1, MACROH2A1, MAFB, MAFF, MAFG, MAP1LC3B, MAP2K1, MAP2K3, MAP3K2, MAP3K20, MAP3K8, MAP4K4, MAPK6, MAPRE1, MARCKS, MARCKSL1, MARCO, MAT2A, MBD2, MBNL1, MCEMP1, MCL1, MCTP1, METRNL, METTL9, MFSD1, MFSD2A, MGAT1, MGP, MICOS10, MID1IP1, MIDN, MIF, MKNK2, MMP19, MNDA, MOB1A, MORF4L1, MORF4L2, MPEG1, MPP1, MRPL18, MRPL33, MRPS6, MS4A4A, MS4A6A, MS4A7, MSN, MSR1, MT2A, MTCH1, MTDH, MTF1, MTPN, MTSS1, MXD1, MYADM, MYDGF, MYH9, MYL12A, MYL12B, MYL6, MYLIP, MYO1F, MYO1G, MYO9B, N4BP2L2, NABP1, NACA, NAMPT, NAP1L1, NBN, NBPF19, NCF1, NCF2, NCKAP1L, NCOA4, NDRG1, NDUFA1, NDUFA11, NDUFA13, NDUFA2, NDUFA3, NDUFB1, NDUFB11, NDUFB2, NDUFB3, NDUFB4, NDUFB9, NDUFS5, NDUFS6, NEDD8, NEU1, NFAT5, NFE2L2, NFIL3, NFKB1, NFKB2, NFKBIA, NFKBID, NFKBIZ, NINJ1, NIPBL, NKG7, NLRP3, NOP10, NOP53, NPC2, NPM1, NR3C1, NR4A1, NR4A2, NR4A3, NRIP1, NSA2, NUCB1, NUCKS1, NUCLEOLIN, NUDC, NUFIP2, NUMB, NUP214, OAZ1, OAZ2, OGFRL1, OLR1, OS9, OSBPL8, OSM, OST4, OSTF1, OTUD1, OXSR1, P2RX4, P4HA1, P4HB, PABPC1, PABPC4, PAG1, PAIP2, PAK2, PAPOLA, PAPSS2, PARK7, PARP14, PARVG, PCBP1, PCBP2, PCF11, PDCD6IP, PDE4B, PDE4DIP, PDIA3, PDIA6, PDK4, PECAM1, PELI1, PET100, PFDN5, PFKFB3, PFN1, PGAM1, PGD, PGK1, PGLS, PHACTR1, PHF20L1, PHLDA1, PHLDA2, PICALM, PIK3AP1, PILRA, PIM3, PKM, PLAC8, PLAUR, PLBD1, PLCG2, PLEK, PLEKHB2, PLIN2, PLK3, PLP2, PLSCR1, PLXNC1, PMAIP1, PNISR, PNP, PNPLA8, PNRC1, PNRC2, POLR1D, POLR1F, POLR2L, POMP, POU2F2, PPDPF, PPIA, PPIB, PPIF, PPP1CA, PPP1CB, PPP1R10, PPP1R12A, PPP1R15A, PPP1R15B, PPP4R2, PPT1, PRDX1, PRDX5, PRDX6, PRELID1, PRKAR1A, PRNP, PRP4K, PRPF38B, PRPF40A, PRR13, PRRC2C, PSAP, PSEN1, PSMA4, PSMA7, PSMB1, PSMB3, PSMB4, PSMD8, PSME1, PSME2, PTBP3, PTEN, PTGER2, PTGES3, PTGS2, PTMA, PTP4A1, PTP4A2, PTPN1, PTPN12, PTPN6, PTPRC, PTPRE, PTX3, PURB, PYCARD, QKI, RAB10, RAB1A, RAB20, RAB21, RAB2A, RAB31, RAB5C, RAB7A, RAB8B, RAC1, RAC2, RACK1, RAN, RAP1A, RAP1B, RAPGEF2, RASGEF1B, RBBP6, RBM25, RBM3, RBM39, RBM47, RBM8A, RBMS1, RBPJ, RBX1, REEP5, REL, RELT, RETN, RGCC, RGS2, RHEB, RHOA, RHOB, RHOG, RHOQ, RILPL2, RIOK3, RIPK2, RIPOR2, RIT1, RNASE1, RNASE2, RNASET2, RNF13, RNF130, RNF144B, RNF149, RNF19B, RNF213, RNH1, ROCK1, ROMO1, RPL10, RPL10A, RPL11, RPL12, RPL13, RPL13A, RPL14, RPL15, RPL17, RPL18, RPL18A, RPL19, RPL21, RPL22, RPL22L1, RPL23, RPL23A, RPL24, RPL26, RPL27, RPL27A, RPL28, RPL29, RPL3, RPL30, RPL31, RPL32, RPL34, RPL35, RPL35A, RPL36, RPL36A, RPL36AL, RPL37, RPL37A, RPL38, RPL39, RPL4, RPL41, RPL5, RPL6, RPL7, RPL7A, RPL8, RPL9, RPLP0, RPLP1, RPLP2, RPN1, RPS10, RPS11, RPS12, RPS13, RPS14, RPS15, RPS15A, RPS16, RPS17, RPS18, RPS19, RPS2, RPS20, RPS21, RPS23, RPS24, RPS25, RPS26, RPS27, RPS27A, RPS27L, RPS28, RPS29, RPS3, RPS3A, RPS4X, RPS5, RPS6, RPS7, RPS8, RPS9, RPSA, RRBP1, RSRC2, RSRP1, RTN3, RTN4, RXRA, RYBP, S100A10, S100A11, S100A12, S100A4, S100A6, S100A8, S100A9, SAMHD1, SAMSN1, SAP18, SARAF, SAT1, SCAF11, SCARB2, SCPEP1, SDC4, SDCBP, SEC11A, SEC14L1, SEC22B, SEC61B, SEC61G, SEC62, SELENOH, SELENOK, SELENOS, SELENOT, SELENOW, SELL, SEM1, SEPTIN2, SEPTIN7, SERBP1, SERF2, SERINC1, SERP1, SERPINA1, SERPINB1, SERPINB2, SERPINB8, SERPINB9, SERTAD1, SESTD1, SET, SETX, SF3B1, SF3B5, SFMBT2, SFPQ, SGK1, SH3BGRL, SH3BGRL3, SH3BP5, SH3GLB1, SKAP2, SKIL, SKP1, SLA, SLAMF7, SLC11A1, SLC15A3, SLC16A3, SLC20A1, SLC25A3, SLC25A37, SLC25A5, SLC25A6, SLC2A3, SLC2A6, SLC38A2, SLC3A2, SLC43A2, SLC5A3, SLC7A5, SLC7A7, SLTM, SMAP2, SMARCA5, SMCHD1, SMG1, SMS, SNAP23, SNN, SNRPB, SNRPD2, SNRPG, SNU13, SNX10, SNX18, SNX3, SNX6, SNX9, SOCS3, SOD1, SON, SOX4, SP100, SPAG9, SPARCL1, SPCS2, SPCS3, SPI1, SQSTM1, SRGN, SRI, SRP14, SRRM1, SRRM2, SRSF11, SRSF2, SRSF3, SRSF5, SRSF7, SRSF9, SSR2, SSR3, SSR4, ST13, STAG2, STARD4, STAT3, STIP1, STK10, STK17B, STK4, STX11, STX4, STXBP2, SUB1, SUMO2, SYAP1, SYF2, TACC1, TAF1D, TAF7, TAGLN2, TALDO1, TANK, TAOK3, TAPBP, TAX1BP1, TBCA, TBXAS1, TCF25, TCF7L2, TCIRG1, TCP1, TENT5A, TES, TET2, TFRC, TGFB1, TGIF1, TGOLN2, THAP2, THBD, THBS1, THEMIS2, TIMP1, TIMP2, TIMP3, TIPARP, TKT, TLE4, TLN1, TLNRD1, TLR2, TM4SF1, TM9SF3, TMA7, TMBIM4, TMBIM6, TMED5, TMEM123, TMEM165, TMEM167A, TMEM176B, TMEM258, TMEM50A, TMEM59, TMOD3, TMPO, TMSB10, TMSB4X, TNF, TNFAIP2, TNFAIP3, TNFAIP6, TNFAIP8, TNFRSF1B, TNFSF13B, TNFSF14, TNIP1, TNIP3, TOB1, TOMM20, TOMM7, TOP1, TPI1, TPM3, TPM4, TPP1, TPT1, TRA2A, TRA2B, TRAF1, TRAPPC1, TREM1, TRIB1, TRIM38, TRIR, TRMT112, TSC22D1, TSC22D3, TSPAN14, TSPO, TUBA1A, TUBA1B, TUBA1C, TUBB4B, TUT7, TXN, TXNIP, TYMP, TYROBP, UBA52, UBALD2, UBB, UBC, UBE2B, UBE2D1, UBE2D3, UBE2J1, UBE2R2, UBE2S, UBL5, UBXN1, UBXN4, UCP2, UFM1, UPP1, UQCR10, UQCR11, UQCRB, UQCRH, UQCRQ, USP15, USP3, USP8, UTRN, UXT, VAMP5, VAMP8, VAPA, VASP, VCAN, VDAC1, VEGFA, VIM, VMP1, VPS13C, VPS29, VSIG4, VSIR, VWF, WAC, WARS1, WAS, WASF2, WDR1, WDR26, WDR83OS, WIPF1, WNK1, WSB1, WTAP, XBP1, XIAP, XRCC5, YBX1, YBX3, YME1L1, YPEL5, YTHDC1, YTHDF3, YWHAB, YWHAE, YWHAG, YWHAH, YWHAZ, YY1, ZBTB43, ZBTB7A, ZC3H12A, ZC3H15, ZC3HAV1, ZDHHC20, ZEB2, ZFAND2A, ZFAND5, ZFC3H1, ZFP36, ZFP36L1, ZFP36L2, ZFX, ZFYVE16, ZNF106, ZNF207, ZNF267, ZNF706, ZNHIT1, ZYX
